Paper: PMC4712383
Source: Rummagene, which extracts columns of genes from supplementary tables. Genes are given as human symbols even where the study used another organism, and not in the table's order.

Column: fnins-09-00507.nxml--Array-CHE; fnins-09-00507.nxml--Array; Table1.DOCX-0-ARRAY-CHE
Caption: striatum array measures with plaque and tangle scores using Spearman rank correlation analysis (Table **9**)  Correlations between Alzheimer's-type pathology and protein measuresProteinDtkPDGF-AAARErbB3FGF-7IL-1raIL-5IP-10NT-4
Genes (27): CXCL11, CCL27, IL9, TSLP, CCL23, PF4, MIF, CXCL5, IL17F, SPP1, CCL19, IL31, TNFSF14, CCL28, CXCL10, CCL13, CCL17, IFNL1, CCL25, IFNL2, CCL7, CCL20, LIF, CXCL16, BTC, CCL8, CCL14

Column: fnins-09-00507.nxml--Array-GF; fnins-09-00507.nxml--Unnamed_9
Genes (21): HGF, PROK1, IGF1, PIGF, EGF, VEGFD, BDNF, IGFBP4, NTF4, IGFBP3, FGF4, IGFBP6, GDNF, TNFRSF11B, FGF7, NTF3, AR, IGFBP1, GDF15, VEGFA, KITLG

Column: fnins-09-00507.nxml--Unnamed_0
Genes (9): IL5, CXCL16, CD14, CCL14, TNFRSF10C, CCL2, TNFRSF1B, IL2, HGF

Column: fnins-09-00507.nxml--Unnamed_3
Genes (7): IL1RN, TYRO3, AR, IL5, CXCL10, NTF4, FGF7
